Paper: PMC12042023
Source: Rummagene, which extracts columns of genes from supplementary tables. Genes are given as human symbols even where the study used another organism, and not in the table's order.

Column: au5c00099_si_002.pdf-3-C4
Genes (11): BBS9, C12orf57, C4A, C5, C6, C7, C9, NUCLEOLIN, PLAC8, SUPT20H, TBL1XR1
